Gene lists read by software from the paper's tables and supplementary files (Rummagene). Names were converted to human gene symbols, whatever the organism studied; row order is not kept.

Genes (14): ABCB1, AKR1B1, ALOX12, ALOX15, CA12, CA4, CA7, CDK1, CYP19A1, CYP1B1, GRK6, HSD17B1, KDM4E, XDH
Column: dti_3574+supplementary+material.pdf-2-Unnamed_1

Paper: PMC12265925
